Paper: PMC12831789
Gene lists read by software from the paper's tables and supplementary files (Rummagene). Names were converted to human gene symbols, whatever the organism studied; row order is not kept.

Column: 10815_2025_3728_MOESM5_ESM.xlsx-Sheet1-Unnamed_2
Genes (92): ADA, ARTN, AXIN1, CASP8, CCL11, CCL13, CCL19, CCL2, CCL20, CCL23, CCL25, CCL28, CCL3, CCL4, CCL7, CCL8, CD244, CD274, CD40, CD5, CD6, CD8A, CDCP1, CSF1, CST5, CX3CL1, CXCL1, CXCL10, CXCL11, CXCL5, CXCL6, CXCL8, CXCL9, DNER, EIF4EBP1, FGF19, FGF21, FGF23, FGF5, FLT3LG, GDNF, HGF, IFNG, IL10, IL10RA, IL10RB, IL12B, IL13, IL15RA, IL17A, IL17C, IL18, IL18R1, IL1A, IL2, IL20, IL20RA, IL22RA1, IL24, IL2RB, IL33, IL4, IL5, IL6, IL7, KITLG, LIF, LIFR, LTA, MMP1, MMP10, NGF, NRTN, NTF3, OSM, PLAU, S100A12, SIRT2, SLAMF1, STAMBP, SULT1A1, TGFA, TGFB1, TNF, TNFRSF11B, TNFRSF9, TNFSF10, TNFSF11, TNFSF12, TNFSF14, TSLP, VEGFA
